Paper: PMC5477815
Gene lists read by software from the paper's tables and supplementary files (Rummagene). Names were converted to human gene symbols, whatever the organism studied; row order is not kept.

Column: 12917_2017_1088_MOESM13_ESM.docx-0-Gene_Symbol
Caption: GenBank accession numbers of both housekeeping and validated genes are summarized in Additional file **13**  The primer sequences, amplicon length, melting temperature and no. of GenBank access of housekeeping genes examined to use in qPCR analysis. Table S6. The primer sequences, amplicon length, melting temperature and No. of GenBank access of validated genes. (DOCX 21 kb)
Genes (5): ACTB, GAPDH, HPRT1, SDHA, YWHAZ
